Paper: PMC8463778
Gene lists read by software from the paper's tables and supplementary files (Rummagene). Names were converted to human gene symbols, whatever the organism studied; row order is not kept.

Column: main.nxml--Gene
Genes (5): MC1R TYR ASIP DCT TYRP1
